Paper: PMC3913043
Gene lists read by software from the paper's tables and supplementary files (Rummagene). Names were converted to human gene symbols, whatever the organism studied; row order is not kept.

Column: v1.xml-Table_1-Gene
Genes (18): AHI1, ARL13B, CC2D2A, CEP290, GLIS2, INPP5E, INVS, IQCB1, MKS1, NEK8, NPHP1, NPHP3, NPHP4, RPGRIP1L, TMEM216, TMEM67, TTC21B, XPNPEP3

Column: v1.xml-Table_3-Gene
Genes (8): AHI1, CC2D2A, CEP290, IQCB1, NPHP4, RPGRIP1L, TMEM67, TTC21B

Column: v1.xml-Table_4-Gene
Genes (11): ARL13B, CC2D2A, CEP290, IQCB1, MKS1, NPHP3, NPHP4, RPGRIP1L, TMEM67, TTC21B, XPNPEP3
